Paper: PMC6996832 (part 1 of 2)
Gene lists read by software from the paper's tables and supplementary files (Rummagene). Names were converted to human gene symbols, whatever the organism studied; row order is not kept.

Column: pone.0228590.s007.xlsx-siHOXC6_Up-regulated_genes-Unnamed_1
Caption: displayed as Volcano plots that separate the transcriptome into up-regulated vs down-regulated genes (see **S2 Table**)  HOXC6- and HOXC4-regulated genes.(XLSX)  Click here for additional data file
Genes (1390): AAAS, AASS, ABCA5, ABCC1, ABCC5, ABCG2, ABHD11, ABHD15, ABI1, ABR, ABT1, ABTB1, ABTB2, ACAD10, ACAD9, ACADS, ACADSB, ACADVL, ACAT1, ACBD4, ACBD5, ACE, ACER2, ACHE, ACIN1, ACO1, ACOT8, ACOX1, ACP6, ACSL3, ACTA2, ADAM11, ADAM8, ADAMTS1, ADCK1, ADCK5, ADCY6, ADGRB1, ADGRL2, ADIPOR1, ADIRF, ADISSP, ADSS1, AEBP1, AFG3L2, AGO4, AGPAT2, AGPAT3, AGTRAP, AHCY, AHI1, AHNAK2, AHRR, AIFM1, AIFM2, AIFM3, AK3, AKAP9, AKR1A1, AKR1C2, AKTIP, ALAS1, ALB, ALCAM, ALDH3B1, ALDH5A1, ALDH9A1, ALDOC, ALG3, ALOXE3, AMER3, AMIGO2, AMPD2, ANAPC5, ANG, ANGEL1, ANKRD13C, ANKRD16, ANKRD26, ANKRD46, ANKRD52, ANKRD9, ANO5, ANO8, ANP32A, ANXA1, ANXA2, ANXA4, ANXA5, AP1G2, AP2A1, AP2M1, AP3S1, APBA3, APBB3, APEH, APLP1, APP, AQP3, ARFGEF1, ARHGAP12, ARHGAP29, ARHGAP32, ARHGEF17, ARID3A, ARID4A, ARID4B, ARID5B, ARL1, ARL2BP, ARMCX5, ARRDC2, ARRDC3, ARSA, ASCC3, ASS1, ATAD3B, ATG14, ATG16L2, ATG2B, ATOSA, ATOSB, ATP10D, ATP13A2, ATP1B1, ATP2B1, ATP5F1A, ATP5F1B, ATP5MC1, ATP5MG, ATP6V0B, ATP6V1A, ATP8A1, ATPAF1, ATRN, ATXN2, ATXN7L3, ATXN7L3B, AVL9, AXIN2, B3GALNT1, B3GNT3, B4GALT3, B4GALT4, B4GAT1, BAG4, BAHCC1, BAIAP3, BAZ1A, BAZ2A, BAZ2B, BBLN, BBS10, BBS2, BCAM, BCDIN3D, BCL11A, BCL3, BCL7A, BCOR, BCORL1, BCS1L, BDP1, BECN1, BIK, BKGD, BLCAP, BLVRB, BMP2, BRMS1L, BRWD1, BSG, BTBD8, BTBD9, BTG3, BTN3A1, BTRC, C11orf71, C1GALT1, C2orf42, C2orf72, C6orf120, C6orf62, CA11, CA8, CAB39, CAB39L, CAD, CADPS2, CALCOCO1, CAMK2B, CAP1, CAPN1, CAPRIN2, CAPS, CAPS2, CAPZA1, CARD10, CATSPERG, CAV1, CBX6, CC2D1B, CCDC112, CCDC117, CCDC78, CCDC9B, CCNE2, CCS, CD9, CDC14A, CDC25B, CDC34, CDC37L1, CDC42BPG, CDC50A, CDH2, CDK8, CDKN1B, CDS2, CELSR2, CEMIP2, CENPT, CEP290, CFL2, CGN, CHD3, CHD7, CHD9, CHMP2B, CHORDC1, CHPT1, CHRNE, CIB1, CIRBP, CLASP2, CLCN6, CLIC1, CLK1, CLK2, CLOCK, CNNM1, CNNM4, CNOT11, CNOT12, CNTNAP1, COCH, COG6, COL27A1, COL4A5, COL5A2, COL6A1, COL7A1, COL9A2, COLEC12, COMTD1, COPG2, COQ10B, COQ3, CORO1B, CORO2A, COX8A, CPE, CPEB2, CPEB3, CPNE3, CPNE7, CPNE8, CPPED1, CPT1C, CPT2, CRABP2, CREB3L4, CREBRF, CREG1, CRK, CRNKL1, CROCC2, CRYBG3, CRYL1, CS, CSNK1E, CSPP1, CSRNP2, CSRP2, CST3, CTNNB1, CTSA, CTSB, CTSF, CTSH, CTSL, CTSZ, CUL4B, CUL7, CWF19L2, CXCL16, CYB5R3, CYC1, CYTH1, CYTH3, DAG1, DALRD3, DAP3, DAZAP2, DBI, DBNL, DCAF5, DCAF6, DCBLD1, DCST2, DCXR, DDAH1, DDB1, DDIT4L, DDN, DDX24, DDX39B, DDX46, DDX5, DDX52, DECR1, DECR2, DEGS1, DENND11, DENND4B, DGAT1, DGAT2, DGKA, DHRS3, DHRS7, DHX37, DHX40, DHX57, DIP2B, DIPK1A, DIPK2A, DISP1, DLD, DMTF1, DMXL2, DNAJC4, DNM1, DOCK4, DOCK6, DOK6, DOP1A, DORIP1, DPP7, DRAM1, DSC2, DSG2, DSP, DTX4, DUSP2, DUSP9, DYNC2H1, DYNC2LI1, E2F5, ECH1, ECHDC3, EDIL3, EDN2, EEA1, EEF1A1, EEF1A2, EEF1D, EEF2, EEPD1, EFNA1, EFR3A, EIF2AK4, EIF2S3, EIF3E, EIF3K, EIF4G3, EIF5B, ELAPOR1, ELF5, ELFN1, ELL, ELMO3, ELMOD1, EMC10, EME2, EML6, EMP1, ENC1, ENDOD1, ENO2, ENO3, ENPP4, ENPP5, ENTPD2, ENTPD6, EOGT, EPDR1, EPG5, EPHA4, EPHX1, EPS15, EPS8L2, ERBB2, ERBB3, ERC1, ERCC1, ERCC2, ERGIC1, ERGIC2, ERLIN1, ERLIN2, ERO1B, ESF1, ESRP2, ESYT1, EVL, FAAH, FADS3, FAM110B, FAM111A, FAM135A, FAM174A, FAM184A, FAM217B, FAM220A, FAM234B, FAM3A, FAM50A, FAM8A1, FBXL15, FBXO10, FBXO22, FBXO4, FBXW11, FBXW7, FCSK, FDXR, FGFR3, FHIP1B, FHOD1, FIBCD1, FIG4, FIS1, FKBP11, FKBP3, FKBP9, FLVCR2, FNBP1, FNBP4, FOXP2, FRS2, FSTL1, FSTL3, FTL, FUCA1, FUOM, FXN, FYTTD1, FZD4, FZD8, GAA, GABBR1, GABRA1, GABRE, GABRQ, GADD45B, GALE, GALK1, GALNT2, GALNT3, GALNT7, GALT, GAPDH, GATA2, GC, GCDH, GDF11, GDI1, GET1, GFI1, GFUS, GGT1, GIGYF1, GINM1, GIPC1, GJA1, GLCCI1, GLI1, GLS, GNG13, GNPTAB, GNS, GOLGA4, GOLM1, GPATCH8, GPI, GPM6A, GPR137, GPR137C, GPR160, GPR27, GPR37, GPRASP2, GRAMD1A, GREB1L, GRIA2, GRID2IP, GSTK1, GSTO1, GTF2E1, GTPBP3, GULP1, GYG1, H2AZ1, HADH, HADHB, HARS2, HBP1, HDAC1, HDHD3, HDHD5, HEATR5A, HEBP1, HEBP2, HECTD3, HEMK2, HERC3, HERC4, HEXB, HEXD, HGF, HGFAC, HGSNAT, HIBADH, HID1, HIF1AN, HIP1R, HLA-DQB1, HLA-DQB2, HLA-E, HMGA1, HMGA2, HMOX1, HNRNPC, HNRNPD, HNRNPDL, HNRNPU, HOXA10, HOXA13, HOXB3, HOXB8, HPN, HPS5, HPS6, HSD11B2, HSD17B10, HSD3B7, HSF4, HSP90AB1, HSPA1B, HSPA4, HSPA4L, HTRA1, HTT, IAH1, IARS2, ICAM3, ICAM5, ID3, IDH2, IDH3B, IDH3G, IDUA, IFI35, IFIH1, IGFBP2, IGSF8, IKZF2, IL11RA, IL17RC, IL17RE, IMPDH1, IMPDH2, INPP5A, INPPL1, INTS15, INTS6L, INTS8, IPO7, IPPK, IRAK2, IRF3, IRS2, ISYNA1, ITCH, ITGA3, ITGAV, ITM2B, ITPKB, ITPR2, ITPRIPL2, ITSN1, IVD, JADE2, JARID2, JAZF1, JUNB, KANSL1, KARS1, KBTBD11, KCNC3, KCNC4, KDM5B, KDM7A, KHDC4, KIAA0513, KICS2, KIF21A, KIF27, KIF3A, KIF5C, KIFAP3, KIFC2, KLC1, KLHDC2, KLHL12, KLHL13, KLHL28, KLK1, KLK10, KMT2B, KMT2E, KPTN, KREMEN2, KRT8, LACTB, LAGE3, LAMA5, LAMB1, LAMB2, LAMC1, LAMTOR5, LAPTM4A, LDHD, LENG8, LENG9, LETM1, LETM2, LETMD1, LFNG, LGALS1, LGR5, LHPP, LIG4, LIMA1, LIPA, LLGL2, LMBR1L, LMF1, LMLN, LMTK3, LPAR2, LPCAT3, LPL, LRFN4, LRPAP1, LRRC34, LRRC8A, LRWD1, LSM14B, LTBP2, LUC7L3, LYPLA2, LYST, MAFB, MAGEA4, MAGED1, MAGEE1, MAN2A1, MAN2B1, MAN2C1, MANBA, MANSC1, MAP1A, MAP2K4, MAP3K1, MAP3K12, MAP3K4, MAP4K3, MAP7, MAPK12, MAPK15, MARCKSL1, MARS2, MARVELD2, MAT2A, MATN2, MCCC1, MCL1, MDH1, MDK, MDN1, ME2, MEAF6, MEGF6, MEST, MFAP1, MFN1, MFSD1, MGRN1, MIB2, MICALL2, MICU1, MID2, MIER1, MIF4GD, MIGA1, MIMS2, MINDY1, MIOS, MIPEP, MISP, MKNK2, MLH3, MLXIPL, MMP11, MNMIP1, MNT, MORC3, MORF4L1, MOV10, MPC2, MPDZ, MPP1, MPV17, MRNIP, MROH6, MRPL24, MRPL28, MRPL32, MRPS18B, MRPS22, MRPS27, MRPS9, MRS2, MT-ATP6, MTHFR, MTIF2, MVB12B, MVP, MYCBP2, MYL5, MYL6, MYL6B, MYO15B, MYO1B, MYO5A, MYO9A, MYOF, MYT1, NAA38, NAAA, NACA, NACC2, NAGK, NAP1L1, NAP1L3, NAPRT, NARF, NAXE, NBAS, NBEA, NBEAL2, NCAM2, NCEH1, NCOA2, NCR3LG1, NDN, NDUFA3, NDUFAF1, NDUFB1, NDUFB4, NDUFB8, NDUFS2, NDUFS3, NDUFS7, NDUFV1, NECAP1, NEK11, NEK8, NEK9, NET1, NEURL4, NFS1, NGEF, NIPA1, NIPBL, NIPSNAP1, NIPSNAP3A, NIT1, NKIRAS1, NLN, NLRX1, NME1, NMRK1, NMT2, NOL6, NOP53, NOPCHAP1, NOVA1, NOXA1, NPDC1, NPEPPS, NPHP3, NPNT, NRBP1, NSMCE4A, NT5E, NT5M, NTNG1, NTPCR, NUDT17, NUMB, NUP210, NXF1, OAT, OCRL, OGDH, OPHN1, OPLAH, ORMDL3, OSBPL11, OTOP3, OTX1, P3H3, P3H4, P4HA1, PABPC1, PABPC4, PACS1, PALMD, PALS1, PAM, PANK1, PARS2, PARVB, PAWR, PBX2, PBXIP1, PCCB, PCDH7, PCDH9, PCED1B, PCYOX1, PDCD7, PDE5A, PDGFB, PDHA1, PDK4, PDZD11, PERP, PEX11B, PFDN5, PFKFB2, PFKL, PFKM, PFKP, PGAM1, PGAM2, PGAP2, PGAP6, PGGHG, PGLS, PGM2, PGM2L1, PGPEP1, PHB2, PHF1, PHF20, PHLDB3, PHLPP2, PHPT1, PHYH, PIBF1, PIEZO1, PIGK, PIGZ, PIM2, PINK1, PIP4K2B, PIP5K1C, PITPNM2, PITRM1, PKD2, PKM, PLA2G15, PLA2G4A, PLA2G4F, PLCB3, PLCD3, PLCG1, PLEKHA8, PLEKHG4, PLEKHG5, PLEKHN1, PLK2, PLPP1, PLPP5, PLSCR4, PLTP, PLXNA2, PLXNA3, PLXNB1, PM20D2, PNCK, PNISR, PNKP, PNPLA7, POFUT1, POLB, POLR3D, POLR3GL, PON2, POP5, PPA1, PPA2, PPCS, PPIC, PPIP5K2, PPM1H, PPM1K, PPM1M, PPP1R12A, PPP1R14B, PPP1R18, PPP1R37, PPP1R3E, PPP2R2B, PPP2R5A, PPP3CA, PPP4R1, PPP6R2, PPT1, PRCP, PRDX1, PRDX2, PRDX4, PRDX5, PREPL, PRKAB2, PRKCA, PRMT1, PROCA1, PROS1, PRPH, PRR13, PRRG1, PSAP, PSD, PSD4, PSEN2, PSKH1, PSMA2, PSME1, PSMG1, PTBP2, PTGES, PTGR2, PTK6, PTPN14, PTPN6, PTPRG, PTPRK, PTPRU, PUS7, PXK, PYGL, QSOX1, QTRT1, R3HDM4, RAB13, RAB17, RAB5B, RABIF, RACK1, RADX, RALGAPA2, RAP1GAP2, RAPGEF2, RASA2, RASGEF1A, RBBP9, RBM11, RBM19, RCCD1, RDH10, REEP1, REEP3, RENBP, REPS1, RETREG1, RFK, RGL3, RGS11, RGS2, RHBDD3, RHBDF2, RHOB, RHOBTB1, RHOC, RHOD, RHPN1, RHPN2, RIC1, RILP, RIMS3, RIOK3, RIOX2, RMDN3, RNASEL, RNASET2, RNF123, RNF141, RNF146, RNF149, RNF168, RNF170, RNF185, RNF2, RNF34, RNF38, RNF41, RNF5, ROCK1, RPGR, RPL12, RPL13, RPL13A, RPL14, RPL15, RPL19, RPL24, RPL27A, RPL29, RPL3, RPL4, RPL6, RPL7A, RPL8, RPLP0, RPS11, RPS14, RPS2, RPS27L, RPS4X, RPS4Y1, RPS8, RPUSD2, RRP12, RSBN1, RSRP1, RTN4, RTN4RL1, RUFY3, RUNDC3B, RUSF1, RXYLT1, S100A13, SAMD4A, SAMM50, SAT2, SATB1, SATB2, SAXO6, SBF2, SCAMP3, SCFD2, SCIN, SCML1, SCML2, SCP2, SCRN2, SDC4, SEC23A, SELENBP1, SEMA3D, SENP7, SERAC1, SERBP1, SERF2, SERHL2, SERPINE2, SERPINI1, SERTAD1, SERTAD3, SESN1, SESN3, SEZ6L2, SFMBT1, SFPQ, SFXN4, SH3BGRL3, SH3PXD2A, SH3RF1, SHC2, SHISA5, SHLD3, SHTN1, SI, SIDT2, SIRT2, SIRT3, SIRT4, SIRT5, SKIC8, SLAIN1, SLC10A7, SLC11A2, SLC12A9, SLC16A2, SLC16A6, SLC1A3, SLC20A2, SLC22A3, SLC22A5, SLC25A11, SLC25A13, SLC25A20, SLC25A23, SLC25A24, SLC25A29, SLC25A30, SLC25A35, SLC25A37, SLC25A39, SLC27A1, SLC27A2, SLC27A3, SLC27A4, SLC2A11, SLC30A1, SLC30A4, SLC35D1, SLC35D2, SLC35D4, SLC37A4, SLC38A9, SLC40A1, SLC41A3, SLC50A1, SLC52A1, SLC5A6, SLC66A3, SLC6A8, SLC75A1, SLC7A2, SLC9A7, SLC9A8, SLIT1, SLIT2, SMARCC1, SMARCD1, SMIM14, SMS, SNAP91, SNCG, SNX12, SNX16, SOBP, SOD2, SOWAHA, SOWAHB, SOX5, SP110, SPAG1, SPATA20, SPG11, SPG7, SPIRE1, SPSB2, SPTBN4, SQOR, SRD5A3, SRSF5, SSH3, SSR1, ST3GAL5, ST6GALNAC5, STAG2, STAP2, STARD7, STAT1, STAT3, STAU2, STK26, STK38L, STK39, STX12, STX1A, STXBP2, STXBP5L, SUCLG1, SUCO, SUMF1, SUMF2, SUOX, SUPT16H, SUPT20H, SURF1, SUSD6, SVIP, SWAP70, SWT1, SYNE4, SYNGR1, SYNGR2, SYNJ1, SYPL1, SYT12, SYT4, SYTL2, SZRD1, TADA2B, TAF12, TAF1D, TAGLN, TAP1, TARBP1, TARS3, TBC1D8, TBKBP1, TC2N, TCEAL1, TCEAL4, TCIRG1, TEC, TENT5A, TENT5C, TEP1, TERF2IP, TFPI, TGFA, THOC2, THOC6, TIMP1, TJP3, TKT, TM7SF2, TMA16, TMBIM1, TMED3, TMEM117, TMEM120A, TMEM131L, TMEM134, TMEM135, TMEM141, TMEM143, TMEM147, TMEM167B, TMEM192, TMEM240, TMEM25, TMEM38B, TMEM63C, TMEM70, TMEM87A, TNFRSF10A, TNFRSF10D, TNFRSF19, TNFRSF21, TNFRSF25, TNIK, TNPO1, TOM1, TOP1MT, TP53I13, TRANK1, TRAP1, TRAPPC11, TRAPPC14, TRHDE, TRIB1, TRIM13, TRIM24, TRIM3, TRIM36, TRIM7, TRIO, TRPT1, TSC22D3, TSPAN13, TSPAN4, TSPYL1, TSPYL2, TTC13, TTC14, TTC19, TTC27, TTC28, TTC3, TTLL12, TTLL3, TUBGCP6, TUSC2, TWIST1, TXN2, TYRO3, TYSND1, UACA, UBA1, UCP2, UGCG, UGP2, ULK2, UNC119, UNC13B, UNC93B1, URGCP, UROS, USP15, USP25, USP46, USP47, USP53, USP54, USP8, USP9Y, UTP20, UTRN, VAMP1, VAMP2, VARS1, VASP, VAT1, VCL, VDAC1, VHL, VIM, VPS25, VPS33A, VPS52, VTN, VWA8, WASF1, WBP4, WDR3, WDR45B, WDR46, WDR70, WDR91, WEE1, WNK3, WSB2, XKR8, XPC, XPR1, XRCC6, XRN1, XXYLT1, YBX3, YIPF2, YJEFN3, ZC3H6, ZCCHC2, ZCCHC3, ZCRB1, ZFP36, ZFP36L1, ZFTRAF1, ZFYVE16, ZHX2, ZKSCAN2, ZMAT3, ZNF138, ZNF207, ZNF217, ZNF236, ZNF251, ZNF335, ZNF385A, ZNF513, ZNF540, ZNF627, ZNF704, ZNF738, ZNF84, ZNF862, ZNF91, ZSWIM8, ZYX

Column: pone.0228590.s007.xlsx-siHOXC6_Down-regulated_genes-Unnamed_1
Caption: displayed as Volcano plots that separate the transcriptome into up-regulated vs down-regulated genes (see **S2 Table**)  HOXC6- and HOXC4-regulated genes.(XLSX)  Click here for additional data file
Genes (1815): AAGAB, AAK1, AARS1, ABAT, ABCB10, ABCF2, ABHD14B, ABHD17C, ABHD4, ABHD5, ABI2, ABLIM1, ABLIM3, ACACA, ACOT7, ACSL1, ACTMAP, ACTN4, ACTR3C, ACVR1B, ACVR2B, ADAM22, ADCYAP1, ADD1, ADGRB2, ADGRG1, ADGRG6, ADIPOR2, ADM2, ADRA2A, AFG1L, AGAP1, AGBL5, AGFG1, AHCYL1, AHCYL2, AHSA1, AIF1L, AIMP1, AK9, AKAP17A, AKT1S1, ALDH16A1, ALDH1L2, ALDH3A2, ALG10, ALG11, ALYREF, AMFR, AMHR2, AMMECR1, ANAPC11, ANKFY1, ANKLE2, ANKRD11, ANKRD22, ANKRD27, ANKRD54, ANKS1A, ANO10, AP2A2, APC2, APH1B, API5, APIP, APLN, APOBEC3B, ARC, ARCN1, AREL1, ARF1, ARF4, ARF6, ARFGAP2, ARHGAP11A, ARHGAP18, ARHGAP26, ARHGAP35, ARHGAP6, ARHGEF11, ARHGEF2, ARHGEF39, ARL6, ARL6IP5, ARL8A, ARMC10, ARNT2, ARPC5, ARRB1, ARRB2, ASAP1, ASCL2, ASF1B, ASIC1, ASNS, ATAD2, ATCAY, ATF3, ATF4, ATF5, ATG13, ATG9A, ATL2, ATL3, ATMIN, ATN1, ATOX1, ATP13A3, ATP1A2, ATP2A2, ATP2B4, ATP6V0A1, ATP6V0A2, ATP6V0E1, ATP6V1B2, ATP6V1E1, ATP6V1H, ATP7B, ATXN1L, AURKA, AUTS2, B3GALNT2, B3GAT3, B4GALNT1, B4GALT1, BAG1, BAG5, BAP1, BARD1, BBX, BCAP31, BCAS1, BCAT1, BCCIP, BCL2, BCL2L2, BCL9, BEND3, BEST1, BET1L, BEX1, BEX4, BIRC5, BLMH, BLOC1S3, BLZF1, BMAL2, BMF, BMP2K, BNIP3L, BOK, BOLA1, BORA, BPNT1, BRAF, BRAP, BRCA1, BRD4, BRI3, BRI3BP, BRPF3, BSDC1, BSPRY, BTBD2, BTBD7, BUB1B, BUB3, C10orf88, C11orf58, C11orf96, C17orf58, C18orf54, C19orf12, C19orf25, C1QBP, C1orf21, C1orf210, C1orf216, C1orf226, C21orf58, C2CD2, C2CD3, C2orf68, C4orf46, C6orf89, C8orf33, C9orf72, C9orf78, CA12, CABLES2, CALCOCO2, CALM3, CAMKK2, CAMKV, CAMSAP1, CAMTA2, CANX, CAPRIN1, CARD19, CARMIL2, CARNS1, CARS1, CASC3, CBL, CBLL1, CBLN2, CBS, CBX4, CBX5, CCDC106, CCDC163, CCDC25, CCDC28A, CCDC6, CCDC88C, CCDC93, CCM2, CCNA2, CCNB1, CCNB1IP1, CCND1, CCNE1, CCNI, CCNJ, CCNP, CCNT1, CD24, CD276, CDC25C, CDC42EP1, CDC42SE1, CDC42SE2, CDC45, CDC6, CDC7, CDCA3, CDCA5, CDCA7, CDCA8, CDH1, CDK16, CDK2AP2, CDK5RAP2, CDK6, CDKN1A, CDKN2C, CDKN3, CDV3, CDYL2, CEBPB, CEBPG, CELF1, CENPF, CENPL, CENPM, CENPN, CENPO, CENPS, CENPU, CENPW, CEP15, CEP170, CEP41, CEP85, CEP89, CEP97, CERK, CERS6, CFAP20, CFAP418, CFAP68, CFAP69, CFL1, CHAF1A, CHCHD3, CHCHD7, CHERP, CHM, CHML, CHMP1B, CHMP4B, CHMP5, CHMP7, CHPF2, CHRNA2, CHRNB2, CHSY1, CILK1, CIP2A, CIPC, CIT, CIZ1, CKAP2, CKAP2L, CKAP5, CKS1B, CLCN5, CLDN12, CLIC4, CLIP2, CLMN, CLPB, CLSTN2, CMAS, CMC2, CMIP, CMTM8, CNN2, CNN3, CNOT4, CNOT9, COBL, COL14A1, COMMD2, COMT, COP1, COPRS, COPS3, COPS8, COPZ1, COQ7, CORO1C, COX16, COX19, CPLX1, CPLX2, CPSF2, CRACD, CRCP, CREB3L2, CREBL2, CRELD2, CRISP3, CRKL, CRLF3, CROT, CRTC3, CSE1L, CSNK2A1, CSNK2A2, CSTF3, CTDSP2, CTDSPL, CTDSPL2, CTHRC1, CTNS, CTPS1, CUX1, CWC25, CYB5B, CYP39A1, CYP51A1, DAB2IP, DAGLA, DAP, DAXX, DBF4, DBF4B, DBNDD1, DCAF10, DCAF11, DCAF7, DCAKD, DCLRE1A, DCP1A, DCTD, DCTN4, DCUN1D2, DCUN1D3, DDA1, DDC, DDI2, DDIT3, DDIT4, DDR1, DDX11, DDX3X, DDX3Y, DDX54, DEDD2, DEK, DENND1A, DENND6A, DEPDC1, DEPDC1B, DERL1, DERL3, DESI1, DGCR8, DHCR24, DHFR, DHRS2, DHTKD1, DHX34, DHX35, DHX8, DIDO1, DIO2, DIP2C, DISP2, DIXDC1, DMBX1, DMC1, DMPK, DMTN, DMXL1, DNAJA3, DNAJB1, DNAJC16, DNAJC5, DNAJC9, DNAL4, DNALI1, DNMT3A, DNMT3B, DOCK8, DOHH, DOK3, DOK4, DOLK, DOLPP1, DPAGT1, DPM2, DPY30, DPYD, DPYSL2, DSEL, DTD2, DTL, DTYMK, DUS4L, DUSP14, DUSP16, DUSP4, DUSP7, DVL3, DYNLL2, DYNLT1, DYRK1B, E2F2, E2F4, E2F7, E2F8, EAF1, EBP, EDC3, EDEM1, EEF2KMT, EEIG1, EEIG2, EFCAB14, EGLN1, EID2, EIF1, EIF2AK3, EIF2B1, EIF3G, EIF4EBP1, EIF4EBP2, EIF4ENIF1, EIF4G1, EIPR1, ELAVL1, ELAVL2, ELF4, ELK1, ELOC, ELOVL2, ELOVL5, ELOVL6, EMC1, EMC3, EMC6, EME1, EMP2, ENPEP, ENPP1, ENTPD5, ENTREP2, ENTREP3, EOLA2, EPB41, EPB41L1, EPB41L4A, EPHA2, EPHA3, EPHB4, EPN1, EPN3, EPRS1, ERG28, ERLEC1, ERRFI1, ERVMER34-1, ESYT2, ETV5, ETV6, EVC, EXO1, EXOC2, EXOC4, EXOC6, EXOSC10, EXOSC3, EXOSC9, EXPH5, EXT1, EZR, F11R, F5, FADS1, FADS2, FAM114A1, FAM117B, FAM168B, FAM20B, FAM222B, FAM53B, FAM53C, FANCA, FANCC, FANCD2, FANCI, FAXC, FBLIM1, FBRSL1, FBXL16, FBXO25, FBXO32, FBXO45, FBXO9, FBXW2, FDFT1, FDPS, FEM1A, FEN1, FGF13, FGFRL1, FHIP2A, FIGNL1, FITM2, FIZ1, FKBP15, FKRP, FLOT2, FMNL3, FN1, FNDC10, FOXA1, FOXD4, FOXK1, FOXM1, FOXP4, FRAS1, FTSJ1, FURIN, FUT8, FXR1, FXR2, FYN, FZD1, FZD2, FZD5, G0S2, G2E3, G3BP1, GABARAP, GABARAPL1, GABPB2, GABRB3, GALC, GAS2L3, GATA3, GATAD2A, GBF1, GCC2, GEMIN4, GEN1, GHR, GIGYF2, GINS1, GINS2, GINS3, GINS4, GJC1, GLIS3, GLT8D1, GLUD1, GM2A, GMEB1, GMPPB, GNA12, GNAI3, GNB1, GNE, GNG12, GNG4, GNG7, GNPAT, GNPNAT1, GOLGA2, GOLGA5, GOLGA7, GOLPH3L, GORASP2, GOSR1, GPBP1L1, GPC6, GPD1L, GPM6B, GPR107, GPSM2, GPX8, GRAMD2B, GRB10, GRB7, GRIN3A, GRK6, GRPEL1, GRPEL2, GSE1, GSK3A, GSK3B, GSTO2, GTF2F1, GTF2F2, GTF2IRD1, GTF3A, GTF3C2, GTF3C4, GTF3C6, GTPBP1, GTPBP2, GTSE1, H2AZ2, H3-3B, HABP2, HASPIN, HAUS3, HAUS8, HCFC1, HCN1, HCN2, HDDC2, HDGFL3, HDLBP, HERPUD1, HINT2, HIP1, HIRA, HJURP, HMGB3, HMGCR, HMGCS1, HMGN2, HMGXB3, HMGXB4, HMMR, HNRNPA3, HNRNPAB, HNRNPH3, HNRNPUL1, HNRNPUL2, HOMER2, HOOK1, HOXC4, HOXC6, HPCAL1, HSD17B4, HSD17B7, HSDL1, HSF1, HSP90B1, HSPA13, HSPA14, HSPA5, HSPA8, HSPA9, HSPB6, HSPBP1, HTR3A, HYCC1, HYLS1, HYOU1, IARS1, ICE1, ICMT, ID4, IDI1, IFRD1, IFRD2, IGFBP1, IGFBP3, IGSF9, IKBKE, IL13RA1, IL17RA, IL6ST, ILF3, ILRUN, IMMP2L, IMPA1, INCENP, ING3, INIP, INO80, INPP4B, INSIG1, INSR, INTS2, IPO13, IPO9, IQCB1, IQCK, IQCN, IQGAP1, IQGAP3, IREB2, IRF2BPL, IRS1, IRX3, ISCA2, ISCU, ISG20L2, ITGA2, ITGB1, ITPK1, ITPRIPL1, ITSN2, JADE1, JDP2, JKAMP, JMJD8, JPT1, JPT2, JSRP1, KANK2, KANSL1L, KAT6B, KAT7, KATNB1, KBTBD4, KCMF1, KCNH6, KCNMA1, KCNMB4, KCNQ2, KCTD10, KCTD12, KCTD15, KCTD17, KCTD5, KDM2A, KDM3B, KDM4A, KDM4B, KDM5C, KDM6B, KHNYN, KIAA0040, KIAA0753, KIAA1191, KIAA1549, KIAA1671, KIF13B, KIF14, KIF15, KIF18A, KIF18B, KIF20A, KIF23, KIF24, KIF3B, KIFC1, KLC2, KLF3, KLF7, KLF9, KLHDC10, KLHL18, KLHL2, KLHL23, KLHL24, KLHL3, KLK4, KMT5A, KPNA1, KPNA3, KRAS, KRT10, KRT7, KXD1, LAD1, LAG3, LAMTOR1, LARP1, LARP4, LCOR, LCP1, LEMD2, LEPROT, LGI2, LIMK1, LIN52, LIN7A, LIN7B, LIPG, LMAN2, LMNB2, LMO4, LMO7, LNX2, LOXL3, LPCAT1, LRATD2, LRFN3, LRP12, LRP3, LRRC20, LRRC23, LRRC3, LRRC47, LRRC57, LRRC59, LRRC8C, LRRC8D, LRRCC1, LSM3, LSM5, LTAP1, LTBP1, LUC7L2, LYRM1, LYRM4, LZTS3, MACROH2A1, MACROH2A2, MAD1L1, MAFG, MAGEA1, MAGOH, MAMLD1, MAN2B2, MANBAL, MANF, MAOA, MAP2K3, MAP2K6, MAP3K13, MAP3K9, MAP4, MAP4K4, MAP7D1, MAPK13, MAPK3, MAPK6, MAPK8IP2, MAPKAPK2, MARCKS, MARK2, MARVELD3, MAU2, MAX, MAZ, MBD2, MBNL2, MBOAT2, MBOAT7, MCFD2, MCM10, MCM2, MCM3, MCM4, MCM5, MCM6, MCM7, MCTP2, MCUR1, MDC1, MED10, MED12L, MED16, MED25, MEF2A, MEIOC, METTL9, MEX3A, MFAP3, MFHAS1, MGAT2, MGAT4B, MGAT5B, MICALL1, MID1, MID1IP1, MIEF1, MIEN1, MIF, MKX, MLEC, MLLT1, MLPH, MLST8, MLXIP, MMD, MMGT1, MMP24, MMUT, MNAT1, MOB2, MOB3B, MORC2, MORN4, MOSPD2, MPHOSPH8, MPV17L2, MRFAP1, MRFAP1L1, MRGBP, MRPL17, MRPL20, MRPL34, MRPL37, MRPL44, MRPL57, MRPS14, MRPS2, MRPS34, MRRF, MSL1, MSL3, MSRB1, MSTO1, MT-ND4L, MT1E, MT2A, MTCH1, MTCL2, MTHFD1L, MTHFD2, MTMR12, MTMR14, MTMR3, MTMR6, MTPN, MVD, MXD1, MYADM, MYBL2, MYCBP, MYH10, MYH14, MYH9, MYL12B, MYO19, MYO5C, MYORG, NAA15, NAA20, NAALADL2, NACC1, NAGPA, NAIF1, NALF2, NAPA, NAT1, NAT10, NCALD, NCAPD3, NCAPG, NCAPG2, NCAPH, NCBP3, NDC80, NDE1, NDEL1, NDRG1, NDRG3, NDUFB3, NECAP2, NEDD8, NEK2, NEK3, NEK6, NEMP1, NETO2, NEURL1B, NFASC, NFATC2IP, NFIA, NFIC, NFXL1, NFYB, NFYC, NGRN, NHS, NHSL1, NHSL3, NIBAN1, NID1, NIN, NIP7, NIPSNAP2, NKRF, NLGN1, NMNAT2, NOA1, NOP10, NOTCH2, NPR3, NR2F6, NR4A1, NRBP2, NRGN, NSD1, NSD2, NSDHL, NSMF, NSUN4, NT5C3A, NT5DC3, NTHL1, NUCB2, NUDT16, NUDT21, NUF2, NUP153, NUP54, NUP62, NUPR1, NUSAP1, OAF, OAS3, ODC1, ODF2, OIP5, ORC1, ORC2, ORC6, ORMDL1, OS9, OSBPL2, OSBPL5, OTUD7B, OTULIN, P2RX5, P4HB, PA2G4, PABIR2, PACSIN1, PACSIN2, PAFAH1B1, PAIP2, PAK3, PAK6, PALLD, PAPOLA, PARM1, PARN, PARP2, PARP9, PARVA, PATL1, PAX5, PAXIP1, PBX1, PBX3, PCBD1, PCDH17, PCDHA13, PCGF3, PCIF1, PCK2, PCNA, PCNT, PCNX1, PCSK6, PCSK9, PDAP1, PDCD6IP, PDCL, PDHB, PDIA4, PDIA6, PDLIM5, PDPK1, PDPR, PDS5A, PDXDC1, PDZD4, PEA15, PER3, PEX10, PEX19, PEX5L, PGBD1, PGD, PGM3, PHACTR4, PHF19, PHGDH, PHLDB2, PHRF1, PI4KB, PIANP, PIAS3, PICALM, PICK1, PIGM, PIGS, PIM1, PIM3, PIMREG, PIP4K2A, PIP4K2C, PIR, PISD, PITPNB, PKIB, PLAGL2, PLBD2, PLEK2, PLEKHA3, PLEKHB2, PLEKHG2, PLEKHO1, PLK1, PLK4, PLOD3, PLPPR2, PLS3, PLXNA1, PMEPA1, PNMA2, PNRC2, POC5, PODXL, POFUT3, POFUT4, POGLUT3, POLD3, POLR1F, POLR2C, POLR2D, POLR2K, POLR3G, POLR3K, POMK, POMT2, POU4F2, POU6F1, PPARA, PPARD, PPDPF, PPHLN1, PPIA, PPIL1, PPP1R10, PPP1R9B, PPP2R2C, PPP4R3B, PPP6R3, PRAF2, PRDM4, PRDX6, PRELID1, PRELID2, PRKACA, PRKAG2, PRKAR2A, PRMT2IP, PRMT5, PROSER1, PROSER3, PRR11, PRR14, PRR14L, PRRC2A, PRRC2B, PRRG4, PRSS23, PRUNE2, PRXL2A, PRXL2B, PSAT1, PSCA, PSEN1, PSMA6, PSMC2, PSMC3IP, PSMD1, PSMD11, PSMD12, PSMD5, PSME3, PSMF1, PSPH, PSRC1, PTBP1, PTCD1, PTCHD1, PTDSS2, PTGER4, PTGFRN, PTK2B, PTK7, PTMA, PTP4A2, PTPN1, PTPN18, PTPN21, PTPN23, PTPRB, PTPRS, PTS, PTTG1IP, PUDP, PVR, PXMP4, PYGO2, R3HDM2, RAB11B, RAB11FIP4, RAB22A, RAB30, RAB35, RAB36, RAB39B, RAB3A, RAB3B, RAB3IP, RAB5C, RAB8A, RABL2B, RACGAP1, RAD1, RAD18, RAD21, RAD23B, RAD51AP1, RAD51D, RAE1, RALA, RAN, RANBP10, RANBP6, RAPGEF1, RAPGEF5, RASSF3, RASSF5, RAVER2, RBBP4, RBBP8, RBCK1, RBFOX2, RBL1, RBL2, RBM15B, RBM23, RBM28, RBM47, RBM8A, RBMS1, RBMX, RBMXL1, RBPJ, RBX1, RCAN3, RCBTB1, RCBTB2, RCC1, RCC2, RCHY1, RECQL, RELA, RELN, RFC1, RFC2, RFC3, RFC4, RFLNB, RFT1, RFWD3, RFX5, RGMB, RGP1, RHOF, RHOU, RIBC2, RICTOR, RITA1, RMI2, RMND5A, RND3, RNF10, RNF103, RNF114, RNF125, RNF145, RNF157, RNF167, RNF169, RNF220, RNF24, RNF44, RNFT2, RNMT, RNPS1, ROBO1, ROCK2, RPA1, RPA2, RPA3, RPF1, RPL41, RPP14, RPS19BP1, RPS6KA5, RRAGC, RRM2, RRP15, RRP1B, RSBN1L, RSU1, RTF1, RTL10, RTL8A, RTL8C, RTRAF, SACK1D, SACK1F, SAMD4B, SAMD8, SAR1A, SASS6, SAYSD1, SBK1, SC5D, SCAMP2, SCARA3, SCARA5, SCLT1, SCMH1, SCRN1, SDF2, SDF2L1, SDHC, SEC16A, SEC24A, SEC24B, SEC24D, SEC61A1, SEL1L, SELENOF, SELENOI, SELENON, SELENOS, SEMA4A, SEMA4G, SEMA6A, SENP1, SENP5, SERPINB1, SERPINH1, SERTAD4, SESTD1, SET, SETD2, SETD5, SETD7, SEZ6, SF3A1, SF3A3, SGCB, SGO1, SGSM2, SGTA, SH3BGRL2, SH3BP4, SHANK2, SHC1, SHCBP1, SHMT2, SHROOM3, SIN3A, SIPA1L2, SIPA1L3, SIRT7, SIX1, SIX4, SKA1, SKA2, SKA3, SKI, SKP2, SLAIN2, SLBP, SLC10A5, SLC16A10, SLC17A5, SLC17A7, SLC19A1, SLC1A1, SLC1A4, SLC1A5, SLC22A23, SLC25A1, SLC25A14, SLC25A22, SLC25A33, SLC25A38, SLC25A4, SLC29A2, SLC2A12, SLC33A1, SLC35A5, SLC35B2, SLC35E1, SLC35F1, SLC35F6, SLC35H1, SLC36A1, SLC38A1, SLC38A12, SLC38A4, SLC38A7, SLC39A14, SLC39A3, SLC39A6, SLC39A7, SLC39A9, SLC3A2, SLC41A1, SLC43A3, SLC4A8, SLC5A3, SLC67A2, SLC6A11, SLC6A17, SLC71A2, SLC7A1, SLC7A11, SLC7A5, SLC9B2, SLC9D1, SLCO5A1, SLF2, SLFN11, SLITRK1, SLMAP, SLX4IP, SMAD1, SMAD2, SMAP2, SMCR8, SMPD4, SMURF1, SNAP29, SNAPC3, SNRPB, SNTB1, SNU13, SNX29, SNX7, SOCS5, SORBS3, SORT1, SOX11, SOX12, SOX9, SP1, SP2, SPA17, SPAG5, SPATA33, SPC24, SPCS3, SPDL1, SPIN1, SPMIP1, SPRED2, SPRY4, SPRYD3, SPRYD7, SPSB4, SPTBN1, SPTLC2, SQLE, SQSTM1, SRC, SRCAP, SREBF2, SRF, SRGAP2, SRPK1, SRRD, SRRM2, SRSF6, SRSF8, SSBP3, SSH1, SSH2, SSNA1, ST3GAL4, ST6GAL1, STAM2, STAMBP, STARD3NL, STARD4, STAT6, STC2, STEAP1, STIL, STIM1, STK24, STK35, STK4, STMN4, STOM, STRADB, STRAP, STRN4, STX3, SUCLA2, SUCLG2, SUGP2, SUGT1, SUMO3, SUN1, SURF4, SUV39H1, SUZ12, SYNGAP1, SYNGR3, SYNRG, SYPL2, SYT5, TACC2, TACC3, TAF5L, TAF9, TANGO2, TAOK3, TARS1, TAX1BP3, TBC1D2B, TBC1D5, TBC1D9, TBCEL, TBL1X, TBXA2R, TCAIM, TCEA1, TCF19, TCF3, TCHP, TCOF1, TDG, TEAD1, TEAD4, TEDC2, TEF, TENT2, TERF2, TES, TEX261, TFDP1, TFG, TGFB3, TGFBRAP1, TGIF1, TGOLN2, THAP12, THOC7, THRA, TICRR, TIMM17A, TIMM50, TIMM8B, TINF2, TIPE1, TIPIN, TLCD3B, TLE2, TLE3, TLK1, TLN1, TLNRD1, TM2D1, TM2D2, TMCC1, TMCC3, TMED10, TMED4, TMED8, TMED9, TMEM106C, TMEM125, TMEM131, TMEM164, TMEM170A, TMEM179, TMEM183A, TMEM184B, TMEM201, TMEM216, TMEM222, TMEM237, TMEM250, TMEM258, TMEM41A, TMEM67, TMEM97, TMEM98, TMEM9B, TMOD2, TMPPE, TMTC2, TNC, TNFAIP8, TNFRSF10B, TNFSF15, TNPO3, TNRC6B, TNS1, TNS3, TOE1, TOM1L2, TOP1, TOP2B, TOR1A, TP53INP2, TPBG, TPBGL, TPD52L2, TPGS2, TPM3, TPM4, TPRG1L, TPX2, TRAF3IP2, TRAK2, TRAM2, TRAPPC1, TRIB2, TRIB3, TRIM2, TRIM25, TRIM26, TRIM35, TRIM4, TRIM44, TRIM47, TRIM68, TRIP13, TSEN15, TSFM, TSPAN5, TSR2, TTC21B, TTC23, TTLL4, TTYH3, TUBA1A, TUBA1B, TUBA1C, TUBB4B, TUBE1, TUBG1, TUG1, TULP3, TXNDC12, TXNDC15, TXNIP, TXNL4B, TXNRD1, TYMS, TYW1, UBA2, UBALD2, UBAP2L, UBE2D4, UBE2I, UBE2J2, UBE2L3, UBE2Q1, UBE2Q2, UBE2R2, UBE2S, UBE2Z, UBE3A, UBE3C, UBE4B, UBL4A, UBQLN1, UBQLN2, UBQLN4, UBTF, UBXN2A, UCHL5, UCK2, UGDH, UGT2B10, UGT2B15, UGT2B4, UGT8, UHRF1, UMPS, UNC13A, UNC5A, UNC5B, USB1, USF3, USP14, USP22, USP24, USP30, UVSSA, VAMP3, VANGL1, VAPB, VBP1, VCF1, VCF2, VCP, VDAC2, VEGFA, VEGFB, VEZF1, VMA12, VPS11, VPS26C, VPS36, VPS53, VPS54, VRK1, VSIG10L, VTA1, VTI1B, WASF2, WASL, WBP2, WDFY2, WDR11, WDR25, WDR26, WDR5B, WDR6, WDR76, WDTC1, WIF1, WNT7B, WRNIP1, WWC1, XKR7, XPO5, XPO6, XPOT, XRCC2, XRCC3, XTBD1, YARS1, YIPF5, YME1L1, YWHAH, ZBED3, ZBED4, ZBTB10, ZBTB2, ZBTB34, ZBTB41, ZBTB43, ZBTB7A, ZC3HAV1L, ZCCHC24, ZDHHC14, ZDHHC24, ZDHHC3, ZDHHC9, ZER1, ZFAND2A, ZFHX4, ZFP36L2, ZFP62, ZFP90, ZMAT5, ZMIZ1, ZMYM3, ZMYND19, ZNF121, ZNF146, ZNF264, ZNF282, ZNF286A, ZNF317, ZNF362, ZNF37A, ZNF384, ZNF460, ZNF473, ZNF512, ZNF524, ZNF526, ZNF623, ZNF706, ZNF721, ZNF726, ZNF727, ZNF736, ZNF749, ZNF768, ZNF8, ZNFX1, ZNG1A, ZNRF3
